Paper: PMC12630715
Gene lists read by software from the paper's tables and supplementary files (Rummagene). Names were converted to human gene symbols, whatever the organism studied; row order is not kept.

Column: 41598_2025_Article_24631.nxml-Table_1-Targets
Genes (5): BCL2 MMP9 PPARG PTGS2 TNF
